Source: Rummagene, which extracts columns of genes from supplementary tables. Genes are given as human symbols even where the study used another organism, and not in the table's order.

Genes (29): PARP2, TYMS, FGFR3, GPX6, EGFR, LCK, RRM1, PDGFB, KDR, TOP1MT, PARP1, IFNGR1, GPX2, VEGFA, BCL2, FGFR1, TUBB, HDAC2, ENPP1, GPX4, TUBB1, JUN, PDGFA, GPX3, SPHK1, TOP1, ERBB2, ABL1, GPX1
Column: pone.0210859.s001.xlsx-Sheet1-Synlet_partner_A
Caption: All novel drug combinations targeting synlet interactions are listed in the **S1 Table**  Complete list of synlet interactions addressed by novel drug combinations.The full list of addressed synlet interactions as well as the respective novel proposed drug combinations are given in the S1 Table. Synlet interactions are sorted in descending order based on the sum of PubMed ID (PMID) counts of the two synlet interacting partners in the context of ovarian cancer. PMID counts of the two synlet interaction partners are also provided in brackets for synlet partner A and B respectively.(XLSX)  Click here for additional data file

Genes (28): ALDH5A1, FGFR1, GPX5, PDGFA, ABAT, IFNGR2, PARP2, SRC, TOP1MT, SPHK1, PARP1, KDR, TUBB, BCL2, FGFR2, FGFR3, LCK, TUBB1, PDGFB, GPX7, TYMS, GPX8, ABL1, VEGFA, ENPP1, ESD, RRM1, HAGH
Column: pone.0210859.s001.xlsx-Sheet1-Synlet_partner_B

Paper: PMC6347359
